Gene lists read by software from the paper's tables and supplementary files (Rummagene). Names were converted to human gene symbols, whatever the organism studied; row order is not kept.

Genes (10): ITPK1 GFI1 AHRR CNTNAP2 GPR15 ATP9A ZMIZ1 AVPR1B F2RL3 PRSS23
Column: v1.xml-Table_II-Gene

Paper: PMC5561723
